Source: Rummagene, which extracts columns of genes from supplementary tables. Genes are given as human symbols even where the study used another organism, and not in the table's order.

Genes (6): C2, C3, C4A, C5, C6, C7
Column: TRT2014-697532.nxml--Compounds
Caption: cluster analysis was taken for docking analysis. The docking interaction details are represented in **Table 2**  Molecular docking interaction details of benzofuran and naphthofuran derivatives against NarL proteinC1C2C3C4C5C6C7C8

Paper: PMC4180635
